Paper: PMC4116514 (part 9 of 10)
Source: Rummagene, which extracts columns of genes from supplementary tables. Genes are given as human symbols even where the study used another organism, and not in the table's order.

Column: oncotarget-05-3697-s003.xlsx-Hubs_in_KSIN-Hubs_in_KSI_network_tend_to_be_hubs_in_the_human_PPI_network; oncotarget-05-3697-s003.xlsx-substrate_protein_subnetwork-Interaction_KSIN_nonkinase_substrate_NCBI_Gene_symbol
Genes (1847): AARS2, AATF, ABCA1, ABCB1, ABCC1, ABCF1, ABCG2, ABI1, ABI2, ACACA, ACACB, ACAP1, ACAP2, ACE, ACIN1, ACO1, ACP1, ACTL6B, ACTN1, ADAM15, ADAM17, ADAP1, ADCY3, ADD1, ADD2, ADD3, ADI1, ADRB1, ADRB2, AFAP1, AFAP1L2, AFDN, AGAP2, AGGF1, AGTR1, AHR, AICDA, AIMP1, AIP, AIRE, AK2, AKAP10, AKAP13, AKAP8, AKAP9, AKIRIN2, AKT1S1, ALDH5A1, ALOX5, ALYREF, AMOT, AMPH, ANAPC1, ANAPC4, ANAPC7, ANKLE2, ANKRD1, ANKRD17, ANKRD2, ANKRD28, ANKS1A, ANP32A, ANP32B, ANXA1, ANXA11, ANXA2, ANXA6, AP2B1, AP2M1, APBB1, APC, APLF, APLP2, APOBEC3G, APOE, APP, APPL1, APTX, AQP1, AQP4, AQP5, AR, ARAP1, ARFGEF1, ARFIP1, ARFIP2, ARHGAP19, ARHGAP20, ARHGAP22, ARHGAP24, ARHGAP33, ARHGAP35, ARHGAP5, ARHGDIA, ARHGDIB, ARHGEF1, ARHGEF2, ARHGEF4, ARID1A, ARID3A, ARID4A, ARIH2, ARNT, ARPC1B, ARPC5, ARRB1, ARRB2, ASAP2, ASAP3, ASCC1, ASCC3, ASF1A, ASF1B, ASIC1, ATF1, ATF2, ATF4, ATF6, ATF7, ATN1, ATP1A1, ATP2A2, ATP2B4, ATP5MF, ATRIP, ATXN1, ATXN10, ATXN2L, ATXN3, AVEN, AVPR2, AXIN1, BACE1, BACH2, BAD, BAG2, BAG3, BAG6, BAIAP2, BANF1, BARD1, BARX1, BAX, BAZ1B, BAZ2A, BBC3, BCAM, BCAR1, BCL10, BCL11A, BCL2, BCL2L1, BCL2L11, BCL2L12, BCL3, BCL6, BCLAF1, BDKRB2, BECN1, BEST1, BFAR, BIK, BIRC5, BLM, BLNK, BLVRA, BMAL1, BMF, BMI1, BOD1L1, BORA, BPNT1, BRCA1, BRCA2, BRD9, BTG1, BUB3, C1R, C1orf198, C5AR1, CA9, CABLES1, CABYR, CACNA1C, CACNA1H, CACNB2, CAD, CALD1, CALM1, CALU, CAMSAP1, CANX, CAPN2, CAPZA1, CARD11, CARD9, CARHSP1, CASP2, CASP3, CASP6, CASP8, CASP9, CASQ2, CASR, CAT, CAV1, CAV2, CBFA2T3, CBL, CBLB, CBLC, CBX1, CBX3, CBX4, CBY1, CC2D1A, CCAR2, CCDC50, CCDC6, CCDC82, CCDC88A, CCM2, CCNA2, CCNB1, CCND1, CCND2, CCND3, CCNE1, CCNH, CCNL2, CCNQ, CCR2, CCR5, CCT2, CD19, CD226, CD247, CD28, CD300LF, CD33, CD3E, CD3G, CD4, CD44, CD46, CD5, CD79A, CD79B, CDC16, CDC20, CDC23, CDC25A, CDC25B, CDC25C, CDC27, CDC34, CDC37, CDC42, CDC5L, CDC6, CDCA5, CDCA7L, CDCA8, CDCP1, CDH1, CDH2, CDH5, CDK1, CDK11B, CDK16, CDK2AP1, CDK5R1, CDKN1A, CDKN1B, CDKN2A, CDKN2D, CDT1, CDX2, CEBPA, CEBPB, CELF1, CENPA, CENPE, CENPF, CENPU, CEP250, CEP43, CEP55, CERT1, CETN2, CFL1, CFL2, CFLAR, CFTR, CHAF1B, CHAT, CHD4, CHD7, CHGB, CHMP3, CHN2, CHRM2, CHRNA7, CHTF18, CIAO1, CIC, CIITA, CITED1, CKAP2, CKM, CLASP2, CLASRP, CLCN3, CLDN3, CLDN4, CLDN7, CLIC1, CLIC5, CLIP1, CLOCK, CLSPN, CLTB, CLTC, CNN2, CNN3, CNOT12, CNOT2, CNOT6, CNTROB, COL17A1, COP1, COPS6, CORO1B, CORO1C, CORO7, CPAP, CPSF3, CREB1, CREBBP, CRHR1, CRIP2, CRK, CRKL, CRMP1, CRTC2, CRY1, CRYAB, CSDC2, CSDE1, CSF2RB, CSNK2B, CSRP1, CSRP3, CSTF2T, CTBP1, CTDP1, CTLA4, CTNNA1, CTNNB1, CTNND1, CTPS1, CTPS2, CTTN, CTTNBP2NL, CUEDC2, CUL5, CUX1, CXCR4, CXXC1, CYBA, CYLD, CYP17A1, CYP19A1, CYP3A4, CYTH2, DAB2, DAB2IP, DACT1, DAP, DAP3, DAPP1, DAXX, DAZAP1, DBF4, DBNL, DCK, DCLRE1B, DCLRE1C, DCP1A, DCTN1, DCX, DDB1, DDI2, DDIT3, DDX19B, DDX20, DDX39A, DDX3X, DDX4, DDX5, DDX6, DEPTOR, DES, DGCR8, DGKA, DGKD, DHX38, DIAPH2, DIAPH3, DLC1, DLG1, DLG2, DLG4, DLGAP5, DMAP1, DNAJB2, DNAJC5, DNM1, DNM1L, DNM2, DNMT1, DNMT3A, DOCK7, DOK1, DPF2, DPYSL2, DPYSL3, DRG1, DROSHA, DSN1, DSP, DSTN, DTL, DTNB, DTX1, DUOX1, DUSP1, DUSP16, DUSP3, DUSP5, DUSP6, DUT, DVL2, DYNLL1, E2F1, E2F3, EBF4, ECE1, ECSIT, ECT2, EDC3, EDF1, EEA1, EEF1A1, EEF1D, EEF2, EFHD2, EGLN2, EIF2A, EIF2B1, EIF2B5, EIF2S1, EIF2S2, EIF2S3, EIF3F, EIF4A2, EIF4A3, EIF4B, EIF4E, EIF4EBP1, EIF4ENIF1, EIF4G1, EIF4G3, EIF4H, EIF5, EIF6, ELAVL1, ELF3, ELF4, ELK1, ELL, ELL3, ELMO1, EMD, EML3, ENG, ENO1, ENOX2, EP300, EP400, EPAS1, EPB41, EPB41L3, EPOR, EPRS1, ERAL1, ERCC3, ERCC6, ERCC6L, ERF, ESPL1, ESR1, ESR2, ETF1, ETS1, ETS2, ETV1, ETV5, ETV6, EVX1, EWSR1, EXOC7, EXOSC3, EXOSC5, EXOSC7, EXOSC9, EYA2, EYA3, EZH1, EZH2, EZR, F11R, F3, F5, FABP4, FADD, FAF1, FAM110A, FANCA, FANCD2, FANCE, FANCI, FARS2, FARSA, FBL, FBP1, FBXO3, FBXO31, FBXO4, FBXO43, FBXO5, FBXW7, FCGR2A, FCGR2B, FCGR2C, FCRL3, FGA, FGF2, FHIT, FHL1, FHL2, FHOD1, FIP1L1, FLI1, FLII, FLNA, FLNC, FLOT1, FLOT2, FMR1, FOS, FOSB, FOSL1, FOXA2, FOXC1, FOXG1, FOXK2, FOXL2, FOXM1, FOXN2, FOXN3, FOXO1, FOXO3, FOXO4, FPR1, FRAT1, FSCN1, FUBP1, FURIN, FUS, FXR1, FXYD1, FYB1, FZR1, G3BP1, G6PD, GAB1, GAB2, GABPA, GAD1, GADD45A, GADD45GIP1, GAPDH, GAS7, GATA1, GATA2, GATA3, GATA4, GATA6, GATAD2A, GBF1, GCM1, GDI2, GEM, GEMIN2, GEMIN7, GFAP, GFPT1, GGA1, GHR, GHRL, GIGYF2, GINS2, GIT1, GIT2, GJA1, GLI1, GLI3, GLO1, GLRB, GMEB1, GMFB, GMNN, GMPS, GNA12, GNA13, GNAI2, GNAZ, GORASP2, GPBP1, GPBP1L1, GPD1L, GPI, GPM6A, GPS1, GPSM2, GPX1, GRB10, GRB2, GRB7, GRHL1, GRIA1, GRIN1, GRIN2A, GRIN2B, GSN, GSTP1, GTF2A1, GTF2B, GTF2E1, GTF2F1, GTF2I, GTF2IRD2, GTF3C3, GTSE1, GUCY1B1, GYS1, H1-1, H1-2, H1-4, H1-5, H2AX, H2BC3, H3-3A, H3C1, HABP4, HADHB, HBP1, HCLS1, HCN4, HCRTR1, HDAC1, HDAC2, HDAC3, HDAC4, HDAC5, HDAC6, HDAC7, HDAC8, HDAC9, HDLBP, HES1, HES6, HHEX, HIF1A, HIRA, HIRIP3, HJURP, HLA-A, HLA-B, HLCS, HMG20B, HMGA1, HMGN1, HMGN3, HMGN5, HMOX1, HNF1A, HNF4A, HNRNPA1, HNRNPC, HNRNPD, HNRNPH1, HNRNPH2, HNRNPH3, HNRNPK, HNRNPL, HNRNPU, HNRNPUL1, HOXB7, HPCA, HSD17B10, HSF1, HSFX1, HSP90AA1, HSP90AB1, HSPA1L, HSPA2, HSPA8, HSPA9, HSPB1, HSPB6, HTRA2, HTT, HUWE1, IBTK, ICAM3, ID1, ID2, ID3, ID4, IER3, IFI16, IFI27, IFNAR1, IGF2R, IGFBP3, IKBKG, IKZF1, IL10RA, IL16, IL2RA, IL2RB, IL6ST, ILF3, ILRUN, IMPDH2, INCA1, INCENP, ING1, INO80E, IP6K2, IQGAP1, IREB2, IRF3, IRF5, IRF7, IRS1, ITCH, ITGA4, ITGB1, ITGB1BP1, ITGB2, ITGB3, ITGB3BP, ITGB4, ITGB5, ITGB7, ITPKA, ITPR1, JADE1, JDP2, JUNB, JUND, JUP, KARS1, KAT5, KAT7, KATNA1, KCNA3, KCNA4, KCNA5, KCNAB2, KCNB1, KCND2, KCNE3, KCNH2, KCNIP1, KCNIP2, KCNIP3, KCNIP4, KCNJ1, KCNJ2, KCNJ3, KCNJ4, KCNK3, KCNK9, KCNMA1, KCNN2, KCNQ1, KDELR1, KDM2A, KDM4C, KDM5D, KHDRBS1, KHDRBS2, KHSRP, KIF22, KIF23, KIF2C, KIR3DL1, KIZ, KLC1, KLC2, KLF5, KLHL25, KNL1, KPNA2, KRAS, KRT18, KRT19, KRT20, KRT8, L1CAM, LARP1, LAS1L, LASP1, LAT, LAT2, LCP1, LCP2, LDHA, LDOC1, LEF1, LGALS3, LIFR, LIG1, LIG3, LIG4, LIMA1, LIPE, LMNB1, LMNB2, LRCH3, LRP1, LRP6, LRRC4C, LRRFIP1, LRWD1, LSP1, LSR, LTB4R, LUC7L2, LUZP1, LY96, LYL1, LZTFL1, LZTS1, MACF1, MAD1L1, MAF1, MAFA, MAGEA11, MAGEA12, MAGEA6, MAGED1, MAOA, MAP1LC3A, MAP2, MAP9, MAPK8IP1, MAPK8IP3, MAPKAP1, MAPRE3, MAPT, MARCKS, MARCKSL1, MATR3, MAX, MAZ, MBD3, MBD4, MBNL1, MBP, MC4R, MCL1, MCM2, MCM3, MCM4, MCM5, MCM7, MCOLN1, MCTS1, MDC1, MDFI, MDM2, MDM4, MED1, MED28, MEF2A, MEF2C, MEF2D, MEN1, MEOX1, METTL1, MFN1, MFN2, MICALL1, MIEF1, MIS18BP1, MITF, MKI67, MLF2, MLX, MME, MMP14, MMP2, MOB1A, MOB1B, MORF4L1, MPZL1, MRE11, MRPL18, MRPS18B, MRTFA, MSANTD2, MSN, MSX2, MTA1, MTA2, MTCP1, MTF2, MTHFD1L, MUC1, MXD1, MYB, MYBBP1A, MYBL1, MYBL2, MYBPC3, MYC, MYCL, MYCN, MYEF2, MYF5, MYF6, MYH10, MYH2, MYH9, MYL12B, MYL9, MYOD1, MYOM2, NAA16, NABP1, NABP2, NACA, NACC2, NANOS1, NAP1L1, NASP, NBN, NCALD, NCAPG, NCAPH, NCBP1, NCBP2, NCF1, NCF2, NCF4, NCK1, NCOA1, NCOA2, NCOA3, NCOA4, NCOA6, NCOR1, NCOR2, NCSTN, NDC80, NDE1, NDEL1, NDFIP2, NDRG1, NDRG2, NDUFA13, NDUFB2, NDUFB4, NDUFS4, NEDD1, NEDD4L, NEFH, NEFL, NEIL2, NEUROD1, NEUROD4, NF2, NFAT5, NFATC1, NFATC3, NFATC4, NFKB1, NFKB2, NFKBIA, NFKBIB, NGFR, NHEJ1, NHERF1, NIFK, NINL, NIPBL, NKX3-1, NMI, NMNAT1, NMRAL1, NMT1, NNT, NOB1, NOC2L, NOC4L, NOL7, NOS2, NOS3, NOSIP, NOXA1, NPAT, NPHP1, NPHS1, NPM1, NR0B2, NR1D1, NR1H3, NR1H4, NR1I2, NR1I3, NR2F6, NR3C1, NR4A1, NR5A1, NR5A2, NREP, NRIP2, NRXN1, NSD2, NSF, NSUN2, NUCKS1, NUCLEOLIN, NUDC, NUDT3, NUFIP2, NUMA1, NUMB, NUP107, NUP133, NUP153, NUP214, NUP50, NUP62, NUP98, NXF3, OAS1, OCLN, OLIG3, ONECUT1, OPRD1, OPRM1, OPTN, ORAI1, ORC1, ORC2, ORC4, OSBP, OTUD7B, PA2G4, PABIR1, PACS1, PAH, PAICS, PALLD, PARD3, PARK7, PARN, PARP1, PARP10, PATL1, PAX3, PBRM1, PBX2, PCBD1, PCBP1, PCBP2, PCBP3, PCGF6, PCM1, PCNA, PCNT, PDC, PDCD10, PDCD2, PDCD4, PDCD5, PDCL, PDE10A, PDE3A, PDE3B, PDE4A, PDE4B, PDE4D, PDE5A, PDE6G, PDHA1, PDHA2, PDIA6, PDLIM5, PDS5A, PDS5B, PDX1, PEA15, PEBP1, PECAM1, PELI1, PELI2, PELP1, PER1, PER2, PER3, PFDN5, PFKFB2, PFKFB3, PFN1, PGAM1, PGM1, PGR, PHAX, PHB1, PHB2, PHF14, PHF20, PHF6, PHLDA1, PHLPP1, PHOX2A, PI4KB, PIAS1, PIK3AP1, PIK3C3, PIK3R1, PIK3R3, PIKFYVE, PIN1, PIN4, PINX1, PIP4K2A, PIP4K2B, PIP5K1B, PIP5K1C, PIR, PITPNA, PITPNM1, PITX1, PJA2, PKD1, PKD2, PKM, PKNOX1, PLA2G4A, PLAGL2, PLAU, PLCB1, PLCB3, PLCD4, PLCG1, PLCG2, PLD1, PLD2, PLEK, PLEKHA4, PLG, PLN, PLSCR1, PLSCR3, PLXNB1, PMAIP1, PMF1, PML, PNMA1, POGZ, POLD3, POLD4, POLDIP3, POLH, POLK, POLL, POLR1C, POLR2A, POLR3D, POLR3K, POP7, POU2F1, POU3F2, POU5F1, PPARA, PPARG, PPARGC1A, PPIE, PPP1CA, PPP1CC, PPP1R12A, PPP1R12B, PPP1R12C, PPP1R13L, PPP1R14A, PPP1R14B, PPP1R14C, PPP1R1A, PPP1R1B, PPP1R2, PPP1R35, PPP1R3A, PPP1R3C, PPP1R8, PPP1R9A, PPP2CA, PPP2R1A, PPP2R1B, PPP2R5A, PPP2R5C, PPP2R5D, PPP5C, PQBP1, PRC1, PRDM1, PRDM10, PRDX1, PRDX5, PRDX6, PRIM2, PRKAB1, PRKAG3, PRKAR1A, PRKAR2B, PRKN, PRMT1, PRMT5, PRMT6, PRMT8, PRNP, PROM1, PRPF3, PRPF31, PRPF8, PRRC2A, PSEN1, PSEN2, PSIP1, PSMA6, PSMA7, PSMA8, PSMC2, PSMC3, PSMC5, PSPC1, PTBP1, PTEN, PTGES3, PTGIR, PTHLH, PTPN1, PTPN11, PTPN12, PTPN2, PTPN22, PTPN3, PTPN6, PTPN7, PTPRA, PTPRC, PTPRT, PTRH2, PTS, PUM1, PXN, PYCR1, PYCR2, PYGB, QDPR, QKI, QTRT1, R3HDM2, RAB11A, RAB11FIP2, RAB14, RAB5A, RAB5B, RAB5C, RABEP1, RAC1, RACGAP1, RACK1, RAD1, RAD17, RAD18, RAD23B, RAD51, RAD52, RAD9A, RAG2, RALA, RALB, RALBP1, RALY, RAN, RANBP3, RANGAP1, RAP1A, RAP1B, RAP1GAP, RAP1GAP2, RAPGEF1, RAPGEF2, RARA, RARG, RASGRF1, RASGRP1, RASGRP3, RASSF1, RB1, RBBP5, RBBP8, RBBP9, RBFOX2, RBL1, RBL2, RBM10, RBM12, RBM17, RBM19, RBM38, RBM4, RBM42, RBM8A, RBPMS, RBSN, RCAN1, RCC1, RCHY1, RDX, REL, RELA, RELB, RELL2, REV3L, RFC5, RFWD3, RGCC, RGS10, RGS13, RGS14, RGS16, RGS19, RGS2, RGS7, RHBG, RHOA, RHOB, RHOT1, RHOU, RICTOR, RIF1, RIGI, RIN1, RMI1, RNASEH2C, RND3, RNF11, RNF14, RNF20, RNF4, RNF40, RNF7, RNH1, RNPS1, ROBO1, RORA, RPA1, RPA2, RPA4, RPL11, RPL12, RPL13A, RPLP2, RPRD1B, RPS10, RPS19, RPS20, RPS27, RPS27L, RPS3, RPS6, RPTOR, RRAD, RRAGC, RRAS, RRM2, RRM2B, RRN3, RSBN1, RTN4, RUFY1, RUNX1, RUNX1T1, RUNX2, RUNX3, RUVBL1, RUVBL2, RXRA, RXRG, RYR2, S100A11, S100A9, S1PR1, SAFB2, SAMHD1, SART3, SAT1, SAV1, SCML2, SCN5A, SCP2, SDC2, SEC14L2, SERBP1, SERPINF1, SET, SETDB1, SF1, SF3B1, SF3B2, SF3B4, SFMBT1, SFN, SFPQ, SGO1, SH2B1, SH2B3, SH2D2A, SH3BP2, SH3GL1, SH3GL2, SH3GLB1, SH3PXD2B, SH3RF1, SHC1, SHC3, SHOX, SIAH1, SIAH2, SIGLEC10, SIRT1, SIRT2, SIVA1, SKAP1, SKI, SKP2, SLAIN2, SLAMF1, SLBP, SLC12A1, SLC12A2, SLC12A3, SLC12A6, SLC25A4, SLC2A4, SLC3A2, SLC4A1, SLC4A1AP, SLC4A4, SLC6A2, SLC6A4, SLC9A1, SLC9A5, SLITRK1, SLN, SLX4, SMAD1, SMAD2, SMAD3, SMAD4, SMAD6, SMAD7, SMAD9, SMARCA4, SMARCAD1, SMARCB1, SMARCC2, SMARCE1, SMC1A, SMC3, SMNDC1, SMPD1, SMUG1, SMYD2, SNAI1, SNAI2, SNAP23, SNAP25, SNAPIN, SNCA, SNCAIP, SNCB, SND1, SNF8, SNIP1, SNRNP70, SNRPB, SNRPE, SNTA1, SNUPN, SNW1, SOCS3, SOD1, SORBS3, SORL1, SOS1, SOX10, SOX2, SOX9, SP1, SP100, SP140L, SP3, SPAG5, SPAG7, SPAG9, SPDL1, SPEN, SPHK1, SPHK2, SPIB, SPN, SPR, SPRY2, SPTAN1, SPTBN1, SQSTM1, SRA1, SREBF1, SREBF2, SREK1, SRF, SRRM1, SRRM2, SRRT, SRSF1, SRSF10, SRSF11, SRSF2, SRSF4, SRSF6, SRSF9, SRXN1, SSB, SSBP3, SSBP4, SSH1, SSRP1, SSTR2, SSX2, STAP2, STAT1, STAT2, STAT3, STAT5A, STAT5B, STAT6, STC2, STIM1, STING1, STIP1, STMN1, STRAP, STUB1, STX1A, SUB1, SUDS3, SUFU, SUGP2, SUGT1, SULT4A1, SUMO1, SUMO3, SUMO4, SUN2, SUPT5H, SUPT6H, SYN1, SYN3, SYNCRIP, SYNJ2, SYT6, SYTL1, TAB1, TACC1, TACC3, TAF10, TAF5L, TAGLN, TAGLN2, TAL1, TAL2, TANC1, TARDBP, TAX1BP1, TBC1D1, TBC1D10B, TBC1D4, TBCB, TBCE, TBL1XR1, TBX20, TBXA2R, TCEAL6, TCF3, TCF4, TCF7L2, TCOF1, TDP1, TDP2, TDRD1, TEAD1, TELO2, TERF1, TERF2, TERF2IP, TERT, TFAM, TFAP2A, TFCP2, TFE3, TFG, TFPI, TFRC, TGFB1I1, TGM2, TH, THOC1, THOC5, THRA, THRAP3, THRB, TIA1, TICAM2, TIMM23, TIPIN, TIRAP, TK1, TLE1, TLN1, TLR4, TLR5, TMOD1, TNF, TNKS, TNNI3, TNS3, TOB1, TOB2, TOP1, TOP2A, TOPBP1, TOPORS, TOR1AIP1, TP53, TP63, TP73, TPD52, TPH2, TPPP, TPR, TPT1, TPX2, TRAF2, TRAF4, TRAT1, TRIM14, TRIM16, TRIM21, TRIM26, TRIM29, TRIM36, TRIOBP, TRIP10, TRIP4, TRIP6, TRNAU1AP, TRPC3, TRPC6, TRPV1, TRPV4, TRPV5, TRPV6, TSC2, TSC22D3, TSC22D4, TSN, TSNAX, TSPY1, TSPYL2, TSR1, TTC3, TTF2, TUBA1C, TUBB3, TUBG1, TUFM, TULP3, TULP4, TUT1, TUT4, TWIST1, TXN, TYMS, TYR, TYROBP, U2AF1, UBB, UBE2A, UBE2B, UBE2I, UBE2L3, UBE2N, UBE2O, UBE2R2, UBE2V1, UBE2V2, UBR4, UBR5, UBTF, UBXN1, UGT2B7, UHRF1, UIMC1, UNG, UPF1, UPK3A, URI1, USF1, USP10, USP15, USP28, USP34, UTP18, UTRN, VAMP3, VASP, VAV1, VAV2, VAV3, VCL, VCP, VDAC1, VDR, VHL, VIL1, VIM, VIPAS39, VPS39, VPS72, VTN, WAS, WASF1, WASF2, WDR77, WIPF1, WRN, WT1, WWC1, WWOX, WWP1, WWTR1, XIAP, XPA, XPO1, XPR1, XRCC1, XRCC4, XRCC5, XRCC6, YAP1, YBX1, YWHAB, YWHAE, YWHAG, YWHAH, YWHAQ, YWHAZ, YY1, ZBED1, ZBTB16, ZBTB2, ZBTB4, ZBTB44, ZC3H11A, ZC3H18, ZC3H4, ZC3H7A, ZC3HC1, ZCCHC10, ZCCHC8, ZCRB1, ZEB2, ZFP36, ZFP36L1, ZHX1, ZIC4, ZMAT2, ZMYM2, ZMYM3, ZNF148, ZNF160, ZNF184, ZNF277, ZNF280D, ZNF32, ZNF346, ZNF385A, ZNF396, ZNF397, ZNF410, ZNF414, ZNF420, ZNF496, ZNF502, ZNF519, ZNF609, ZNF626, ZNF655, ZNF671, ZNF746, ZNF768, ZNF784, ZNHIT1, ZRANB2, ZSCAN18, ZW10, ZYX

Column: oncotarget-05-3697-s003.xlsx-PPIN_hubs-Gene_Symbol
Genes (1118): AATF, ABCA1, ABI1, ABI2, ABL1, ABL2, ACACA, ACIN1, ACP1, ACTN1, ACVR1, ACVR1B, ACVR2A, ACVR2B, ADAM15, ADAP1, ADD1, ADRB2, AFDN, AGTR1, AHR, AIP, AIRE, AKAP8, AKAP9, AKT1, AKT2, ALK, ALYREF, AMOT, ANAPC1, ANAPC4, ANAPC7, ANKRD28, ANP32A, ANXA1, ANXA2, AP2B1, AP2M1, APBB1, APC, APLP2, APOE, APP, APPL1, AR, ARAF, ARHGDIA, ARHGEF2, ARID1A, ARID4A, ARIH2, ARNT, ARRB1, ARRB2, ASAP2, ASF1A, ASF1B, ATF1, ATF2, ATF4, ATM, ATN1, ATP1A1, ATP2A2, ATP5MF, ATR, ATRIP, ATXN1, ATXN3, AURKA, AURKB, AXIN1, AXL, BACE1, BAD, BAG2, BAG3, BAG6, BAIAP2, BANF1, BARD1, BAX, BAZ1B, BCAR1, BCL10, BCL11A, BCL2, BCL2L1, BCL2L11, BCL3, BCL6, BCLAF1, BCR, BECN1, BIRC5, BLM, BLNK, BMI1, BMPR1A, BMPR1B, BMPR2, BMX, BRAF, BRCA1, BRCA2, BRD4, BTK, BUB1, BUB1B, BUB3, CACNA1C, CAD, CALM1, CAMK2A, CAMK2D, CAMK2G, CAMKK2, CANX, CAPZA1, CASK, CASP2, CASP3, CASP6, CASP8, CASP9, CAV1, CBFA2T3, CBL, CBLB, CBLC, CBX1, CBX3, CBX4, CCAR2, CCNA2, CCNB1, CCND1, CCND3, CCNE1, CCNH, CCR5, CCT2, CD19, CD247, CD3E, CD4, CD44, CD5, CD79A, CDC16, CDC20, CDC25A, CDC25B, CDC25C, CDC27, CDC34, CDC37, CDC42, CDC5L, CDC6, CDC7, CDH1, CDH2, CDH5, CDK1, CDK11B, CDK19, CDK2, CDK2AP1, CDK3, CDK4, CDK5, CDK5R1, CDK6, CDK7, CDK8, CDK9, CDKN1A, CDKN1B, CDKN2A, CDT1, CEBPA, CEBPB, CENPA, CENPF, CENPU, CFL1, CFLAR, CFTR, CHD4, CHD7, CHEK1, CHEK2, CHGB, CHUK, CIAO1, CIITA, CLIC1, CLSPN, CLTC, COP1, COPS6, CREB1, CREBBP, CRK, CRKL, CRMP1, CRYAB, CSDE1, CSF2RB, CSK, CSNK1A1, CSNK1D, CSNK1E, CSNK2A1, CSNK2A2, CSNK2B, CTBP1, CTDP1, CTNNA1, CTNNB1, CTNND1, CTPS1, CTTN, CUL5, CUX1, CXCR4, CYTH2, DAB2, DAP3, DAPK1, DAXX, DBNL, DCTN1, DDB1, DDIT3, DDX20, DDX3X, DDX5, DES, DLG1, DLG2, DLG4, DMAP1, DMPK, DNM1, DNM2, DNMT1, DNMT3A, DOCK7, DOK1, DPF2, DRG1, DSP, DTX1, DVL2, DYNLL1, DYRK2, E2F1, ECSIT, EDF1, EEA1, EEF1A1, EEF1D, EEF2, EEF2K, EGFR, EIF2AK2, EIF2B1, EIF2S1, EIF2S2, EIF2S3, EIF3F, EIF4A2, EIF4A3, EIF4B, EIF4E, EIF4EBP1, EIF4G1, EIF6, ELAVL1, ELF3, ELK1, EMD, ENO1, EP300, EPAS1, EPB41, EPB41L3, EPHA2, EPHB2, EPOR, EPRS1, ERBB2, ERCC3, ERCC6, ESR1, ESR2, ETS1, ETS2, ETV6, EWSR1, EXOC7, EXOSC5, EXOSC9, EZH2, EZR, F11R, FADD, FAF1, FANCA, FANCD2, FANCI, FBL, FBXW7, FCGR2B, FER, FES, FGA, FGF2, FGFR1, FGFR2, FGFR3, FGR, FHL1, FHL2, FHOD1, FLNA, FLNC, FLOT1, FLT1, FOS, FOXM1, FOXO1, FOXO3, FOXO4, FSCN1, FUBP1, FURIN, FUS, FXR1, FYN, FZR1, G3BP1, GAB1, GAB2, GADD45A, GAPDH, GAS7, GATA1, GATA2, GATA4, GDI2, GEMIN2, GFAP, GGA1, GHR, GIGYF2, GIT1, GIT2, GJA1, GLI3, GMNN, GNA12, GNA13, GNAI2, GORASP2, GPS1, GRB10, GRB2, GRB7, GRIA1, GRIN1, GRIN2B, GRK2, GRK5, GRK6, GSK3A, GSK3B, GSN, GSTP1, GTF2B, GTF2E1, GTF2F1, GTF2I, GTF3C3, H1-1, H1-2, H1-5, H2AX, H3-3A, H3C1, HABP4, HADHB, HBP1, HCK, HCLS1, HDAC1, HDAC2, HDAC3, HDAC4, HDAC5, HDAC6, HDAC7, HDAC8, HDAC9, HES1, HIF1A, HIPK2, HIRA, HLA-A, HLA-B, HMGA1, HNF1A, HNF4A, HNRNPA1, HNRNPC, HNRNPD, HNRNPH1, HNRNPH2, HNRNPK, HNRNPL, HNRNPU, HNRNPUL1, HSF1, HSP90AA1, HSP90AB1, HSPA1L, HSPA2, HSPA8, HSPA9, HSPB1, HTRA2, HTT, HUWE1, ID2, ID3, IFNAR1, IGF1R, IGF2R, IGFBP3, IKBKB, IKBKE, IKBKG, IKZF1, IL16, IL2RB, IL6ST, ILF3, ILK, IMPDH2, ING1, INSR, IQGAP1, IRAK1, IRAK3, IRAK4, IRF3, IRF5, IRF7, IRS1, ITCH, ITGA4, ITGB1, ITGB2, ITGB3, ITGB3BP, ITGB4, ITGB5, ITGB7, ITK, ITPR1, JAK1, JAK2, JAK3, JUNB, JUND, JUP, KAT5, KAT7, KCNQ1, KDR, KHDRBS1, KHDRBS2, KHSRP, KIF23, KIT, KLF5, KPNA2, KRAS, KRT18, KRT19, KRT8, L1CAM, LARP1, LAT, LATS1, LATS2, LCK, LCP2, LDHA, LDOC1, LEF1, LGALS3, LIMK1, LMNB1, LRP1, LUC7L2, LYN, MACF1, MAD1L1, MAGEA11, MAGEA6, MAGED1, MAP1LC3A, MAP2, MAP2K1, MAP2K2, MAP2K4, MAP2K7, MAP3K1, MAP3K10, MAP3K11, MAP3K14, MAP3K3, MAP3K5, MAP3K7, MAP3K8, MAP4K1, MAPK1, MAPK10, MAPK11, MAPK12, MAPK14, MAPK3, MAPK6, MAPK7, MAPK8, MAPK8IP1, MAPK8IP3, MAPK9, MAPKAPK2, MAPKAPK5, MAPT, MARK3, MARK4, MAST1, MAST2, MATR3, MAX, MBD3, MBP, MCL1, MCM2, MCM3, MCM5, MCM7, MDC1, MDFI, MDM2, MDM4, MED1, MED28, MEF2A, MEF2C, MEF2D, MEN1, MET, MITF, MKNK1, MME, MMP14, MMP2, MOB1A, MORF4L1, MRE11, MSN, MST1R, MSX2, MTA1, MTA2, MTOR, MUC1, MYB, MYBBP1A, MYBL2, MYC, MYCN, MYH10, MYH9, MYOD1, NACA, NAP1L1, NASP, NBN, NCBP1, NCF1, NCK1, NCOA1, NCOA2, NCOA3, NCOA6, NCOR1, NCOR2, NCSTN, NDC80, NDEL1, NDRG1, NEDD4L, NEFL, NEK2, NEK6, NF2, NFKB1, NFKB2, NFKBIA, NFKBIB, NGFR, NHERF1, NINL, NLK, NMI, NOC2L, NOS3, NPHP1, NPHS1, NPM1, NR0B2, NR1H3, NR1H4, NR1I2, NR2F6, NR3C1, NR4A1, NR5A1, NR5A2, NRXN1, NSF, NTRK1, NTRK2, NTRK3, NUCLEOLIN, NUDC, NUDT3, NUMA1, NUMB, NUP107, NUP153, NUP214, NUP62, NUP98, OCLN, OPTN, ORC1, ORC2, ORC4, PA2G4, PAICS, PAK1, PAK2, PARD3, PARK7, PARP1, PAX3, PBRM1, PBX2, PCBD1, PCBP1, PCBP2, PCGF6, PCM1, PCNA, PCNT, PDCD10, PDCD5, PDGFRA, PDGFRB, PDIA6, PDPK1, PDS5A, PEBP1, PECAM1, PELP1, PER1, PFDN5, PFN1, PGAM1, PGR, PHB1, PHB2, PIAS1, PIK3R1, PIK3R3, PIM1, PIN1, PINK1, PINX1, PJA2, PKD1, PKM, PKN1, PKN2, PLA2G4A, PLAU, PLCG1, PLCG2, PLD1, PLD2, PLG, PLK1, PLSCR1, PLXNB1, PML, PNMA1, POLR1C, POLR2A, POLR3D, POU2F1, POU5F1, PPARA, PPARG, PPARGC1A, PPP1CA, PPP1CC, PPP1R8, PPP2CA, PPP2R1A, PPP2R1B, PPP2R5A, PPP5C, PQBP1, PRDX1, PRKAB1, PRKACA, PRKACB, PRKAR1A, PRKCA, PRKCB, PRKCD, PRKCE, PRKCG, PRKCI, PRKCQ, PRKCZ, PRKD1, PRKD2, PRKDC, PRKG1, PRKN, PRMT1, PRMT5, PRNP, PRPF3, PRPF8, PRRC2A, PSEN1, PSEN2, PSMA6, PSMA7, PSMC2, PSMC3, PSMC5, PTBP1, PTEN, PTGES3, PTK2, PTK2B, PTPN1, PTPN11, PTPN12, PTPN2, PTPN6, PTPRC, PXN, QDPR, QKI, RAB11A, RAB5A, RAB5C, RABEP1, RAC1, RACGAP1, RACK1, RAD17, RAD18, RAD23B, RAD51, RAD9A, RAF1, RALA, RALBP1, RAN, RANGAP1, RAP1A, RAP1B, RAPGEF1, RARA, RARG, RASGRF1, RASSF1, RB1, RBBP5, RBBP8, RBFOX2, RBL1, RBL2, RBM8A, RBPMS, RCC1, RCHY1, RDX, REL, RELA, RELB, RET, RFC5, RGS2, RHOA, RHOB, RICTOR, RIF1, RIGI, RIPK1, RIPK2, RIPK3, RNF11, RNF20, RNF4, RNF40, RNF7, RNPS1, ROCK1, RORA, RPA1, RPA2, RPL11, RPL12, RPL13A, RPLP2, RPS10, RPS19, RPS20, RPS27, RPS3, RPS6, RPS6KA1, RPS6KA3, RPS6KA5, RPS6KA6, RPS6KB1, RPTOR, RRAS, RTN4, RUNX1, RUNX1T1, RUNX2, RUNX3, RUVBL1, RUVBL2, RXRA, RXRG, RYR2, S100A9, SAFB2, SART3, SAT1, SCN5A, SDC2, SERBP1, SET, SETDB1, SF1, SF3B1, SF3B2, SF3B4, SFN, SFPQ, SGK1, SGO1, SH3BP2, SH3GL1, SH3GL2, SH3GLB1, SHC1, SIAH1, SIAH2, SIRT1, SIRT2, SIVA1, SKI, SKP2, SLC2A4, SLC3A2, SLX4, SMAD1, SMAD2, SMAD3, SMAD4, SMAD7, SMAD9, SMARCA4, SMARCB1, SMARCC2, SMARCE1, SMC1A, SMC3, SMNDC1, SMYD2, SNAI1, SNAP23, SNAP25, SNAPIN, SNCA, SND1, SNIP1, SNRNP70, SNRPB, SNRPE, SNTA1, SNW1, SOCS3, SOD1, SORBS3, SOS1, SOX10, SOX2, SP1, SP100, SP3, SPEN, SPRY2, SPTAN1, SPTBN1, SQSTM1, SRC, SREBF1, SREBF2, SREK1, SRF, SRPK1, SRRM1, SRRM2, SRSF1, SRSF11, SRSF2, SRSF4, SRSF6, SRSF9, SSB, SSRP1, STAT1, STAT2, STAT3, STAT5A, STAT5B, STAT6, STING1, STIP1, STK16, STK24, STK25, STK3, STK4, STRAP, STUB1, STX1A, SUB1, SUFU, SUGT1, SUMO1, SUMO3, SUMO4, SUPT5H, SYK, SYN1, SYNCRIP, TAB1, TAF1, TAF10, TAGLN2, TAL1, TARDBP, TAX1BP1, TBC1D4, TBK1, TCF3, TCF4, TCF7L2, TDP2, TEC, TELO2, TERF1, TERF2, TERF2IP, TERT, TFAP2A, TFCP2, TFE3, TFG, TFRC, TGFB1I1, TGFBR1, TGFBR2, TGM2, THRA, THRAP3, THRB, TIRAP, TK1, TLE1, TLN1, TLR4, TNF, TNIK, TNK2, TOB1, TOP1, TOP2A, TOPBP1, TOPORS, TP53, TP63, TP73, TPR, TPT1, TRAF2, TRAF4, TRIB3, TRIM21, TRIM24, TRIM28, TRIM29, TRIP10, TRIP4, TRIP6, TRPC3, TSC2, TSC22D4, TSNAX, TTF2, TTN, TUBA1C, TUBB3, TUBG1, TUFM, TULP3, TWIST1, TXN, TYK2, U2AF1, UBB, UBE2A, UBE2B, UBE2I, UBE2L3, UBE2N, UBE2O, UBE2V1, UBE2V2, UBR5, UBTF, UBXN1, UHRF1, UIMC1, ULK1, UPF1, USF1, USP15, UTRN, VAMP3, VASP, VAV1, VAV2, VAV3, VCL, VCP, VDAC1, VDR, VHL, VIM, VTN, WAS, WASF1, WASF2, WDR77, WEE1, WIPF1, WNK1, WRN, WT1, WWC1, WWOX, WWP1, XIAP, XPA, XPO1, XRCC1, XRCC4, XRCC5, XRCC6, YAP1, YBX1, YES1, YWHAB, YWHAE, YWHAG, YWHAH, YWHAQ, YWHAZ, YY1, ZAP70, ZBTB16, ZEB2, ZFP36, ZHX1, ZMYM2, ZYX

Column: oncotarget-05-3697-s003.xlsx-PPIN_nonhubs-Gene_Symbol
Genes (1090): AARS2, ABCB1, ABCC1, ABCF1, ABCG2, ACACB, ACAP1, ACAP2, ACE, ACO1, ACTL6B, ACVRL1, ADAM17, ADCY3, ADD2, ADD3, ADI1, ADRB1, AFAP1, AFAP1L2, AGAP2, AGGF1, AICDA, AIMP1, AK2, AKAP10, AKAP13, AKIRIN2, AKT1S1, AKT3, ALDH5A1, ALOX5, AMPH, ANKLE2, ANKRD1, ANKRD17, ANKRD2, ANKS1A, ANP32B, ANXA11, ANXA6, APLF, APOBEC3G, APTX, AQP1, AQP4, AQP5, ARAP1, ARFGEF1, ARFIP1, ARFIP2, ARHGAP19, ARHGAP20, ARHGAP22, ARHGAP24, ARHGAP33, ARHGAP35, ARHGAP5, ARHGDIB, ARHGEF1, ARHGEF4, ARID3A, ARPC1B, ARPC5, ASAP3, ASCC1, ASCC3, ASIC1, ATF6, ATF7, ATP2B4, ATXN10, ATXN2L, AURKC, AVEN, AVPR2, BACH2, BARX1, BAZ2A, BBC3, BCAM, BCL2L12, BDKRB2, BEST1, BFAR, BIK, BLK, BLVRA, BMAL1, BMF, BMP2K, BOD1L1, BORA, BPNT1, BRD2, BRD9, BRSK1, BRSK2, BTG1, C1R, C1orf198, C5AR1, CA9, CABLES1, CABYR, CACNA1H, CACNB2, CALD1, CALU, CAMK1, CAMK1D, CAMK1G, CAMK2B, CAMK4, CAMKK1, CAMSAP1, CAPN2, CARD11, CARD9, CARHSP1, CASQ2, CASR, CAT, CAV2, CBY1, CC2D1A, CCDC50, CCDC6, CCDC82, CCDC88A, CCM2, CCND2, CCNL2, CCNQ, CCR2, CD226, CD28, CD300LF, CD33, CD3G, CD46, CD79B, CDC23, CDC42BPA, CDCA5, CDCA7L, CDCA8, CDCP1, CDK16, CDKL3, CDKL5, CDKN2D, CDX2, CELF1, CENPE, CEP250, CEP43, CEP55, CERT1, CETN2, CFL2, CHAF1B, CHAT, CHMP3, CHN2, CHRM2, CHRNA7, CHTF18, CIC, CILK1, CIT, CITED1, CKAP2, CKM, CLASP2, CLASRP, CLCN3, CLDN3, CLDN4, CLDN7, CLIC5, CLIP1, CLK1, CLK2, CLK3, CLK4, CLOCK, CLTB, CNN2, CNN3, CNOT12, CNOT2, CNOT6, CNTROB, COL17A1, CORO1B, CORO1C, CORO7, CPAP, CPSF3, CRHR1, CRIP2, CRTC2, CRY1, CSDC2, CSNK1A1L, CSNK1G1, CSNK1G2, CSNK1G3, CSRP1, CSRP3, CSTF2T, CTLA4, CTPS2, CTTNBP2NL, CUEDC2, CXXC1, CYBA, CYLD, CYP17A1, CYP19A1, CYP3A4, DAB2IP, DACT1, DAP, DAPK2, DAPK3, DAPP1, DAZAP1, DBF4, DCK, DCLK1, DCLK2, DCLRE1B, DCLRE1C, DCP1A, DCX, DDI2, DDR1, DDR2, DDX19B, DDX39A, DDX4, DDX6, DEPTOR, DGCR8, DGKA, DGKD, DHX38, DIAPH2, DIAPH3, DLC1, DLGAP5, DNAJB2, DNAJC5, DNM1L, DPYSL2, DPYSL3, DROSHA, DSN1, DSTN, DTL, DTNB, DUOX1, DUSP1, DUSP16, DUSP3, DUSP5, DUSP6, DUT, DYRK1A, DYRK1B, DYRK3, DYRK4, E2F3, EBF4, ECE1, ECT2, EDC3, EFHD2, EGLN2, EIF2A, EIF2AK1, EIF2AK3, EIF2AK4, EIF2B5, EIF4ENIF1, EIF4G3, EIF4H, EIF5, ELF4, ELL, ELL3, ELMO1, EML3, ENG, ENOX2, EP400, EPHA3, EPHB1, EPHB3, ERAL1, ERCC6L, ERF, ESPL1, ETF1, ETV1, ETV5, EVX1, EXOSC3, EXOSC7, EYA2, EYA3, EZH1, F3, F5, FABP4, FAM110A, FANCE, FARS2, FARSA, FASTK, FBP1, FBXO3, FBXO31, FBXO4, FBXO43, FBXO5, FCGR2A, FCGR2C, FCRL3, FGFR4, FHIT, FIP1L1, FLI1, FLII, FLOT2, FLT3, FLT4, FMR1, FOSB, FOSL1, FOXA2, FOXC1, FOXG1, FOXK2, FOXL2, FOXN2, FOXN3, FPR1, FRAT1, FRK, FXYD1, FYB1, G6PD, GABPA, GAD1, GADD45GIP1, GATA3, GATA6, GATAD2A, GBF1, GCM1, GEM, GEMIN7, GFPT1, GHRL, GINS2, GLI1, GLO1, GLRB, GMEB1, GMFB, GMPS, GNAZ, GPBP1, GPBP1L1, GPD1L, GPI, GPM6A, GPSM2, GPX1, GRHL1, GRIN2A, GRK1, GRK3, GRK4, GRK7, GTF2A1, GTF2IRD2, GTSE1, GUCY1B1, GYS1, H1-4, H2BC3, HASPIN, HCN4, HCRTR1, HDLBP, HES6, HHEX, HIPK1, HIRIP3, HJURP, HLCS, HMG20B, HMGN1, HMGN3, HMGN5, HMOX1, HNRNPH3, HOXB7, HPCA, HSD17B10, HSFX1, HSPB6, HSPB8, IBTK, ICAM3, ID1, ID4, IER3, IFI16, IFI27, IL10RA, IL2RA, ILRUN, INCA1, INCENP, INO80E, IP6K2, IREB2, ITGB1BP1, ITPKA, JADE1, JDP2, KARS1, KATNA1, KCNA3, KCNA4, KCNA5, KCNAB2, KCNB1, KCND2, KCNE3, KCNH2, KCNIP1, KCNIP2, KCNIP3, KCNIP4, KCNJ1, KCNJ2, KCNJ3, KCNJ4, KCNK3, KCNK9, KCNMA1, KCNN2, KDELR1, KDM2A, KDM4C, KDM5D, KIF22, KIF2C, KIR3DL1, KIZ, KLC1, KLC2, KLHL25, KNL1, KRT20, KSR1, KSR2, LAS1L, LASP1, LAT2, LCP1, LIFR, LIG1, LIG3, LIG4, LIMA1, LIMK2, LIPE, LMNB2, LMTK2, LRCH3, LRP6, LRRC4C, LRRFIP1, LRRK1, LRRK2, LRWD1, LSP1, LSR, LTB4R, LUZP1, LY96, LYL1, LZTFL1, LZTS1, MAF1, MAFA, MAGEA12, MAK, MAOA, MAP2K3, MAP2K5, MAP2K6, MAP3K12, MAP3K13, MAP3K6, MAP4K2, MAP4K3, MAP4K5, MAP9, MAPK13, MAPK15, MAPKAP1, MAPKAPK3, MAPRE3, MARCKS, MARCKSL1, MARK1, MARK2, MATK, MAZ, MBD4, MBNL1, MC4R, MCM4, MCOLN1, MCTS1, MELK, MEOX1, METTL1, MFN1, MFN2, MICALL1, MIEF1, MIS18BP1, MKI67, MKNK2, MLF2, MLX, MOB1B, MOK, MOS, MPZL1, MRPL18, MRPS18B, MRTFA, MSANTD2, MTCP1, MTF2, MTHFD1L, MXD1, MYBL1, MYBPC3, MYCL, MYEF2, MYF5, MYF6, MYH2, MYL12B, MYL9, MYLK, MYLK2, MYO3A, MYOM2, NAA16, NABP1, NABP2, NACC2, NANOS1, NCALD, NCAPG, NCAPH, NCBP2, NCF2, NCF4, NCOA4, NDE1, NDFIP2, NDRG2, NDUFA13, NDUFB2, NDUFB4, NDUFS4, NEDD1, NEFH, NEIL2, NEK1, NEK10, NEK11, NEK3, NEK7, NEK8, NEK9, NEUROD1, NEUROD4, NFAT5, NFATC1, NFATC3, NFATC4, NHEJ1, NIFK, NIPBL, NKX3-1, NMNAT1, NMRAL1, NMT1, NNT, NOB1, NOC4L, NOL7, NOS2, NOSIP, NOXA1, NPAT, NPR1, NPR2, NR1D1, NR1I3, NRBP1, NREP, NRIP2, NSD2, NSUN2, NUAK1, NUAK2, NUCKS1, NUFIP2, NUP133, NUP50, NXF3, OAS1, OLIG3, ONECUT1, OPRD1, OPRM1, ORAI1, OSBP, OTUD7B, OXSR1, PABIR1, PACS1, PAH, PAK4, PAK6, PALLD, PARN, PARP10, PASK, PATL1, PBK, PCBP3, PDC, PDCD2, PDCD4, PDCL, PDE10A, PDE3A, PDE3B, PDE4A, PDE4B, PDE4D, PDE5A, PDE6G, PDHA1, PDHA2, PDIK1L, PDK1, PDK2, PDK3, PDK4, PDLIM5, PDS5B, PDX1, PEA15, PELI1, PELI2, PER2, PER3, PFKFB2, PFKFB3, PGM1, PHAX, PHF14, PHF20, PHF6, PHLDA1, PHLPP1, PHOX2A, PI4KB, PIK3AP1, PIK3C3, PIK3R4, PIKFYVE, PIM2, PIM3, PIN4, PIP4K2A, PIP4K2B, PIP5K1B, PIP5K1C, PIR, PITPNA, PITPNM1, PITX1, PKD2, PKMYT1, PKN3, PKNOX1, PLAGL2, PLCB1, PLCB3, PLCD4, PLEK, PLEKHA4, PLK2, PLK3, PLK4, PLN, PLSCR3, PMAIP1, PMF1, POGZ, POLD3, POLD4, POLDIP3, POLH, POLK, POLL, POLR3K, POP7, POU3F2, PPIE, PPP1R12A, PPP1R12B, PPP1R12C, PPP1R13L, PPP1R14A, PPP1R14B, PPP1R14C, PPP1R1A, PPP1R1B, PPP1R2, PPP1R35, PPP1R3A, PPP1R3C, PPP1R9A, PPP2R5C, PPP2R5D, PRC1, PRDM1, PRDM10, PRDX5, PRDX6, PRIM2, PRKAG3, PRKAR2B, PRKCH, PRKD3, PRKG2, PRKX, PRMT6, PRMT8, PROM1, PRP4K, PRPF31, PSIP1, PSMA8, PSPC1, PTGIR, PTHLH, PTK6, PTPN22, PTPN3, PTPN7, PTPRA, PTPRT, PTRH2, PTS, PUM1, PXK, PYCR1, PYCR2, PYGB, QTRT1, R3HDM2, RAB11FIP2, RAB14, RAB5B, RAD1, RAD52, RAG2, RALB, RALY, RANBP3, RAP1GAP, RAP1GAP2, RAPGEF2, RASGRP1, RASGRP3, RBBP9, RBM10, RBM12, RBM17, RBM19, RBM38, RBM4, RBM42, RBSN, RCAN1, RELL2, REV3L, RFWD3, RGCC, RGS10, RGS13, RGS14, RGS16, RGS19, RGS7, RHBG, RHOT1, RHOU, RIN1, RIOK1, RMI1, RNASEH2C, RND3, RNF14, RNH1, ROBO1, ROCK2, RPA4, RPRD1B, RPS27L, RPS6KA2, RPS6KA4, RPS6KB2, RRAD, RRAGC, RRM2, RRM2B, RRN3, RSBN1, RSKR, RUFY1, S100A11, S1PR1, SAMHD1, SAV1, SCML2, SCP2, SCYL1, SCYL2, SCYL3, SEC14L2, SERPINF1, SFMBT1, SGK2, SGK3, SH2B1, SH2B3, SH2D2A, SH3PXD2B, SH3RF1, SHC3, SHOX, SIGLEC10, SIK1, SIK2, SIK3, SKAP1, SLAIN2, SLAMF1, SLBP, SLC12A1, SLC12A2, SLC12A3, SLC12A6, SLC25A4, SLC4A1, SLC4A1AP, SLC4A4, SLC6A2, SLC6A4, SLC9A1, SLC9A5, SLITRK1, SLN, SMAD6, SMARCAD1, SMG1, SMPD1, SMUG1, SNAI2, SNCAIP, SNCB, SNF8, SNRK, SNUPN, SORL1, SOX9, SP140L, SPAG5, SPAG7, SPAG9, SPDL1, SPHK1, SPHK2, SPIB, SPN, SPR, SRA1, SRPK2, SRRT, SRSF10, SRXN1, SSBP3, SSBP4, SSH1, SSTR2, SSX2, STAP2, STC2, STIM1, STK17A, STK26, STK33, STK36, STK38, STK38L, STK39, STK40, STMN1, SUDS3, SUGP2, SULT4A1, SUN2, SUPT6H, SYN3, SYNJ2, SYT6, SYTL1, TACC1, TACC3, TAF5L, TAGLN, TAL2, TANC1, TAOK1, TAOK3, TBC1D1, TBC1D10B, TBCB, TBCE, TBL1XR1, TBX20, TBXA2R, TCEAL6, TCOF1, TDP1, TDRD1, TEAD1, TESK1, TESK2, TEX14, TFAM, TFPI, TH, THOC1, THOC5, TIA1, TICAM2, TIMM23, TIPIN, TLK1, TLK2, TLR5, TMOD1, TNKS, TNNI3, TNNI3K, TNS3, TOB2, TOR1AIP1, TPD52, TPH2, TPPP, TPX2, TRAT1, TRIB2, TRIM14, TRIM16, TRIM26, TRIM36, TRIO, TRIOBP, TRNAU1AP, TRPC6, TRPM7, TRPV1, TRPV4, TRPV5, TRPV6, TSC22D3, TSN, TSPY1, TSPYL2, TSR1, TSSK2, TSSK4, TTBK1, TTC3, TTK, TULP4, TUT1, TUT4, TYMS, TYR, TYRO3, TYROBP, UBE2R2, UBR4, UGT2B7, UHMK1, UNG, UPK3A, URI1, USP10, USP28, USP34, UTP18, VIL1, VIPAS39, VPS39, VPS72, VRK1, VRK2, VRK3, WNK4, WWTR1, XPR1, ZBED1, ZBTB2, ZBTB4, ZBTB44, ZC3H11A, ZC3H18, ZC3H4, ZC3H7A, ZC3HC1, ZCCHC10, ZCCHC8, ZCRB1, ZFP36L1, ZIC4, ZMAT2, ZMYM3, ZNF148, ZNF160, ZNF184, ZNF277, ZNF280D, ZNF32, ZNF346, ZNF385A, ZNF396, ZNF397, ZNF410, ZNF414, ZNF420, ZNF496, ZNF502, ZNF519, ZNF609, ZNF626, ZNF655, ZNF671, ZNF746, ZNF768, ZNF784, ZNHIT1, ZRANB2, ZSCAN18, ZW10
